Paper: PMC3433420
Source: Rummagene, which extracts columns of genes from supplementary tables. Genes are given as human symbols even where the study used another organism, and not in the table's order.

Column: pone.0044471.s028.xlsx-ErbB2_pY735-Supplementary_Table_12_in-house_protein_array_replicate_assays
Caption: the reproducibility of identified interactions from PMs with the reproducibility from the FP assay (**Table S12**)  In-house protein microarray replicate assays. (XLSX)  Click here for additional data file
Genes (19): YES1, BTK, PTK6, NCK1, SH2D1B, SH2D1A, SRC, TEC, BLNK, ABL2, SH3BP2, SH2D3A, TNS1, SHF, BLK, LCK, ITK, HCK, SH2D3C

Column: pone.0044471.s028.xlsx-ErbB2_pY1112-Supplementary_Table_12_in-house_protein_array_replicate_assays
Genes (17): SRC, SHC1, TEC, LCK, BLNK, YES1, STAP1, ABL2, SH2D1B, SH3BP2, SHF, GRAP2, SUPT6H, BLK, SH2D1A, ITK, SH2D3A

Column: pone.0044471.s028.xlsx-ErbB2_pY1127-Supplementary_Table_12_in-house_protein_array_replicate_assays
Genes (41): BLNK, BCAR3, YES1, LCK, HCK, SH2D3C, VAV2, BMX, BTK, SHE, SHC1, MATK, SHF, SH2B3, GRAP2, FGR, CRKL, SRC, ABL1, PTK6, SH2D1B, SH3BP2, NCK2, SOCS6, ITK, TEC, ABL2, NCK1, SH2D1A, VAV1, LYN, GRB10, DAPP1, SOCS5, SH2D3A, SH2D2A, GRB7, TNS2, CRK, BLK, TNS3

Column: pone.0044471.s028.xlsx-ErbB3_pY789-Supplementary_Table_12_in-house_protein_array_replicate_assays
Genes (13): SH3BP2, GRB7, ITK, SH2D1B, SRC, SH2D3A, TEC, GRAP2, SH2D1A, YES1, LCK, TNS3, BLK

Column: pone.0044471.s028.xlsx-ErbB4_pY733_18-mer-Protein
Genes (21): SH2B3, ITK, GRAP2, SH2D3A, HSH2D, SH2D1B, YES1, TNS3, SHF, BLK, SHC1, LCK, GRB10, SH2D3C, SRC, NCK1, TEC, ABL2, SHC3, SH2D1A, SH3BP2

Column: pone.0044471.s028.xlsx-ErbB4_pY833-Protein
Genes (54): CRKL, SLA, LYN, NCK1, GRB14, GRB10, SHF, YES1, VAV3, SHC3, SHC1, HCK, TNS1, TXK, BLNK, SOCS2, SH2D3A, SH3BP2, ABL1, FER, ITK, SOCS6, SUPT6H, SRC, SH2B3, SOCS5, PTK6, SHE, TNS3, SH2D1A, SH2D2A, STAP1, BCAR3, LCK, SHC4, SH2D3C, TNS4, FGR, DAPP1, TEC, GRB7, ABL2, VAV2, BLK, GRAP2, BTK, SLA2, NCK2, SH2B2, MATK, TNS2, SHB, BMX, SH2D1B

Column: pone.0044471.s028.xlsx-ErbB4_pY1150-Protein
Genes (25): ABL2, SH2D2A, SH3BP2, YES1, BTK, SH2D3A, SHB, GRB7, CRKL, SH2D1A, VAV2, GRB10, BLK, SRC, FGR, SH2B3, ITK, SOCS5, BCAR3, SH2D3C, TEC, LCK, SH2D1B, ABL1, CRK

Column: pone.0044471.s028.xlsx-ErbB4_1202_18-mer-Protein
Genes (13): SH2D3A, BLK, SRC, HSH2D, YES1, VAV2, SH2D1A, ITK, ABL2, SHF, TXK, SH3BP2, NCK2

Column: pone.0044471.s028.xlsx-ErbB4_pY1221_18-mer-Protein
Genes (18): CRKL, YES1, TNS4, NCK2, HCK, SH2D1A, SH2D3A, BLNK, SRC, SH3BP2, ABL2, HSH2D, BLK, SHF, GRB10, BMX, ABL1, CRK

Column: pone.0044471.s028.xlsx-ErbB4_pY1262-Protein
Genes (24): SH2D2A, TNS3, BCAR3, SH2D1A, SH2D1B, YES1, NCK1, BLK, ABL2, FGR, GRB7, SH2B3, SH2D3C, SRC, ITK, GRB10, LCK, LYN, TEC, BLNK, SH3BP2, GRAP2, HCK, SH2D3A

Column: pone.0044471.s022.xlsx-Most_recent_PM_interactions-Protein
Caption: interaction set than has previously been described (Figure 2, Figure S5, Table S4, and **Table S6**)  Summary of all original and most recently reported protein microarray-derived interactions. (XLSX)  Click here for additional data file
Genes (50): BCAR3, BMX, PTK6, TXK, CRK, SHE, FER, DAPP1, SH2D1B, SUPT6H, NCK1, BLK, SH2D3C, GRB2, VAV3, TNS4, ITK, SH2B2, SLA2, TEC, SHC1, SHF, GRB14, NCK2, SH2D3A, GRAP2, LYN, HSH2D, SH3BP2, YES1, SHB, FES, SH2B3, BLNK, GRB7, ABL1, FGR, TNS2, VAV1, HCK, SRC, VAV2, GRB10, TNS1, ABL2, SH2D2A, SHC3, CRKL, MATK, TNS3

Column: pone.0044471.s022.xlsx-All_original_PM_interactions-Protein
Genes (61): SH2D1A, BTK, TNS4, HCK, TNS3, SH2B2, SHC3, LCK, SOCS5, SLA2, SOCS2, GRB2, NCK1, ABL2, BCAR3, VAV3, SHC4, SHC1, SH2D2A, BLNK, FES, SUPT6H, FGR, GRB7, GRB14, HSH2D, TNS1, SH2D3C, YES1, GRAP2, PTK6, TNS2, SH2D3A, VAV1, DAPP1, ABL1, SH3BP2, SHF, SH2B3, SOCS6, SOCS3, GRB10, SHD, LYN, CRK, SLA, SOCS1, VAV2, BLK, BMX, TEC, FER, CRKL, SHE, SRC, ITK, MATK, SH2D1B, SHB, TXK, NCK2

Column: pone.0044471.s027.xlsx-S11_ErbB_high_conf_intxn-Protein
Caption: rates significantly exceeded the expected rates given their KD (P>0.5, see Supplementary Methods and **Table S11**)  High confidence fluorescence polarization data used to compare to protein microarray-derived interactions. (XLSX)  Click here for additional data file
Genes (27): VAV3, LYN, SH2D1A, FGR, GRB2, ABL2, GRAP2, SH2D2A, FES, YES1, SRC, LCK, HCK, GRB7, VAV1, HSH2D, TNS1, SH2D1B, NCK2, VAV2, STAP1, LCP2, BLK, TNS3, PTK6, SHC1, BLNK

Column: pone.0044471.s017.xls-S1-Protein_domains_used_in_FP-Protein_ID
Caption: [34]. In the current study, 93 SH2 and 2 PTB domain-containing constructs (Figure S1, **Table S1**)  Recombinant Src Homology 2 domains used in FP assay. (XLS)  Click here for additional data file
Genes (65): SLA2, FES, SUPT6H, SOCS2, TNS2, CRKL, VAV3, TXK, SH2D1A, TNS3, NCK2, TXN, GRAP2, GRB7, TEC, SHD, YES1, ABL2, SH2D1B, SH2D2A, INPPL1, BLNK, NCK1, BLK, LCP2, SH2B3, MATK, TNS1, SHC4, HSH2D, SH2D3A, GRB10, DAPP1, CRK, SH2D3C, SHE, BCAR3, ABL1, STAP1, SHF, FER, GRB2, HCK, BMX, VAV2, SHC1, SHC3, SOCS6, SLA, VAV1, LYN, SHB, SOCS1, LCK, BTK, SH2B2, TNS4, FGR, GRB14, SOCS5, SH3BP2, ITK, SOCS3, PTK6, SRC

Column: pone.0044471.s020.xlsx-S4_ErbB_interaction_data-Protein
Caption: standard error for all interactions that were detected in at least three FP runs (**Table S4**)  Fluorescence polarization-derived peptide-protein interaction data. (XLSX)  Click here for additional data file
Genes (61): TNS4, LCK, GRB7, LYN, SRC, NCK2, YES1, GRB14, NCK1, GRB10, SH2D3C, SH2D1B, CRK, SHC3, PTK6, SHC4, SUPT6H, SLA2, VAV3, BLK, GRB2, SH2B2, FES, VAV2, MATK, VAV1, TEC, SOCS6, HCK, TNS3, SLA, SHB, LCP2, BLNK, FER, BCAR3, INPPL1, SOCS5, ABL2, SH2B3, BTK, HSH2D, SH2D2A, TNS2, ITK, ABL1, FGR, SOCS3, STAP1, SHE, SH3BP2, SHD, SH2D1A, TNS1, CRKL, SH2D3A, TXK, SHC1, SOCS1, GRAP2, SOCS2

Column: pone.0044471.s024.xlsx-BioGRID_validation-SH2_domain
Caption: cellular interactions found in the iRefWeb, BioGRID, HPRD, and IntAct resources (see Supplementary Methods, **Table S8**)  Literature-based validation of ErbB protein-protein interactions. (XLSX)  Click here for additional data file
Genes (24): CRK, VAV2, RASA1, SHC3, VAV3, PIK3R2, GRB7, PTK6, PTPN6, GRB2, PIK3R1, FER, GRB10, GRB14, INPPL1, SOCS1, PLCG1, PTPN11, VAV1, NCK2, SOCS3, SHC1, GRAP2, NCK1

Column: pone.0044471.s024.xlsx-HPRD_validation-SH2_protein
Genes (26): SOCS1, GRB7, VAV2, SHC1, SOCS5, CRK, SOCS3, GRB14, LYN, GRB2, PIK3R1, NCK1, MATK, PTK6, VAV1, RASA1, GRB10, INPPL1, PIK3R2, PTPN6, SHC3, NCK2, VAV3, PLCG1, FER, PTPN11

Column: pone.0044471.s024.xlsx-IntAct_validation-SH2_domain
Genes (6): BCAR3, SHC1, YES1, LYN, PIK3R1, GRB2

Column: pone.0044471.s024.xlsx-iRefWeb-SH2_domain
Genes (5): CRKL, NCK2, LCK, GRAP2, PTK6

Column: pone.0044471.s031.xlsx-S15_GO_classification-Adaptors
Caption: molecular function categories such as cell proliferation, migration, and survival (Figure 6) [48] (http://www.geneontology.org/; **Table S15**)  Molecular function classes of SH2 domains. (XLSX)  Click here for additional data file
Genes (9): CRK, GRB2, CRKL, GRAP2, SLA, NCK2, SH2D3A, NCK1, SLA2

Column: pone.0044471.s031.xlsx-S15_GO_classification-Cytoskeletal_Regulation
Genes (8): SH2D1A, TNS4, STAP1, TNS1, TNS2, SH2D1B, TNS3, SH3BP2

Column: pone.0044471.s031.xlsx-S15_GO_classification-Kinases
Genes (20): SRC, FES, MATK, LYN, HCK, BLK, YES1, BMX, FER, TXK, BTK, ABL2, ITK, SYK, LCK, ZAP70, PTK6, ABL1, TEC, FGR

Column: pone.0044471.s031.xlsx-S15_GO_classification-Scaffolds
Genes (6): SHC3, BLNK, LCP2, SHC1, SHC2, SHC4

Column: pone.0044471.s031.xlsx-S15_GO_classification-Signal_Regulation
Genes (17): SOCS6, SOCS1, SHF, SOCS2, SHD, SHB, SOCS5, DAPP1, SH2B3, SHE, HSH2D, GRB7, SH2B2, SH2D2A, GRB14, SOCS3, GRB10
